Source: Rummagene, which extracts columns of genes from supplementary tables. Genes are given as human symbols even where the study used another organism, and not in the table's order.

Genes (87): ACTB ANXA5 ATM B2M BAX BCL2L1 CASP1 CASP10 CASP8 CAT CCL21 CCL3 CCL4 CCNC CCND1 CCNG1 CDKN1A CHEK2 CRYAB CSF2 CXCL10 CYP1A1 CYP2E1 CYP7A1 DDB1 DDIT3 DNAJA1 DNAJB4 E2F1 EGR1 EPHX2 ERCC1 ERCC3 FASLG FMO1 FMO5 GADD45A GAPDH GDF15 GPX1 GSR GSTM3 HMOX1 HPRT1 HSF1 HSP90AB1 HSPA1A HSPA1L HSPA2 HSPA4 HSPA5 HSPA6 HSPA8 HSPB1 HSPD1 HSPE1 HSPH1 IGFBP6 IL18 IL1A IL1B IL6 LTA MDM2 MIF MT2A NFKB1 NOS2 PCNA POR PRDX1 PRDX2 PTGS1 RAD23A RAD50 RPL13A SERPINE1 SOD1 SOD2 TNF TNFRSF1A TNFSF10 TP53 UGT1A4 UNG XRCC1 XRCC2
Column: pone.0219113.s004.xls-AG-Unnamed_2
Caption: PCR Expression Array (PAHS-003 SABiosciences) was used for gene expression profiling. The expression of 8**4**  Study protocol.(XLS)  Click here for additional data file

Paper: PMC6657832
